Gene lists read by software from the paper's tables and supplementary files (Rummagene). Names were converted to human gene symbols, whatever the organism studied; row order is not kept.

Genes (11): DDIT3, HMOX1, JAM2, NFE2L2, IL6, TNFRSF10B, TJP1, GAPDH, CXCL1, CLDN3, CCL2
Column: jmb-36-e2512006.nxml-Table_1-Gene

Paper: PMC12790988
